Paper: PMC12501703
Gene lists read by software from the paper's tables and supplementary files (Rummagene). Names were converted to human gene symbols, whatever the organism studied; row order is not kept.

Column: ECY-106-e70217.nxml-TABLE_1-Stand
Genes (8): C2 C3 C4A C5 C6 C7 C9 HBM
